Paper: PMC6481936
Gene lists read by software from the paper's tables and supplementary files (Rummagene). Names were converted to human gene symbols, whatever the organism studied; row order is not kept.

Column: v1.xml-Table-Imaging_Trait_and_Gene_Name
Genes (34): APBA1 APOB BFSP1 CAMSAP2 CCDC80 CD52 CHI3L1 CLDN10 ECM2 FOXP1 HEYL HJURP IL7R ITGA5 ITIH2 KCNK3 KDF1 KLK3 LMO3 LTBP1 MAEL MS4A1 NEXN PIK3IP1 POC5 RAP2A RASSF2 RBP4 RUNX3 S1PR1 SACK1D SPAG5 TYMS UBQLN1
